Paper: PMC9760318
Source: Rummagene, which extracts columns of genes from supplementary tables. Genes are given as human symbols even where the study used another organism, and not in the table's order.

Column: 43046_2022_153_MOESM2_ESM.docx-0-Unnamed_2
Caption: Following the subtraction of probesets lacking gene annotation information, the comparison provided 627**1**  Additional file 2: Table S1. Mutual probesets in both datasets and their corresponding genes, expression levels in BC and normal tissue, fold-change and t-test p-values
Genes (61): A2M ALDH1A3 ALOX5AP APIP ARHGEF39 ASF1B ASPM AURKB BUB1B CCNB1 CCNB2 CCND2 CDC20 CDC25A CDC25C CDC45 CDCA3 CDCA5 CDT1 CENPF CENPM CIPC CKAP2L DCN DLGAP5 DOCK2 DQX1 ECI2 ESD ETS1 EVA1C FCHO1 GABARAPL1 KIF14 KIF20A KNTC1 LAPTM4A LGALS3 MACO1 NCAPG NR2F1 PCLAF POLQ POLR3GL PRC1 PRR7 SAPCD2 SBK1 SKA3 SPAG5 SPARCL1 SRPX TCEAL2 TEDC2 TGFBI TPX2 TROAP TTK UBE2C WLS ZNF324B
